Paper: PMC9982587 (part 2 of 2)
Gene lists read by software from the paper's tables and supplementary files (Rummagene). Names were converted to human gene symbols, whatever the organism studied; row order is not kept.

Column: ADVS-10-2205486-s002.xlsx-Table_S4-Unnamed_4
Caption: regions of each gene were related to the funcPC1 and GMV differences, respectively (Tables **S1**)  Supplemental Table  Click here for additional data file
Genes (748): BRAP, EVL, SMAD3, RPS2, ARHGAP30, NCKAP1L, NFAM1, SELPLG, VAMP8, SERPINF1, ABCC4, TNFRSF13C, SMAP2, NEDD9, PABPC1, GPRIN3, GGTA1, RPS6KA1, PTPN6, VHL, SP100, ST6GAL1, ADAM17, MORC1, SLC12A6, DEF6, LPAR5, RNF20, LRRK1, SRGAP1, HLA-DPB1, ZNF805, CD300C, MEF2A, SLC15A4, ASH1L, FRRS1, TMEM52B, PDE3B, MACROH2A1, ACSL1, FHOD1, GMFG, UBAC2, ATP8B4, CASS4, SASH3, POPDC2, TCF12, LDLRAD4, ENPP1, CD37, KCNMB1, PLCB2, CD69, MBD4, TFEC, CCL22, COTL1, WDR1, GNAI3, TPD52L2, LPXN, DUSP2, CHD9, TBXAS1, RAB7B, CYRIB, ATM, ARHGAP24, TNFSF8, GBP2, TRIB1, SUMO4, MEF2C, TRAF6, LHFPL2, ATP13A3, TNFRSF1B, CCRL2, ELMO1, LAT2, SIGLEC9, SAMSN1, FMN1, SH2B3, ACY3, RGS1, PLXDC2, PRR13, NABP1, ITGB3, DIAPH2, FUT4, SAT1, GPR84, SRGAP2B, ADAM9, ZBTB1, ARHGAP25, C1QB, CHST14, CNOT6, PDGFB, SP140, MFSD1, ALPK2, EIF2AK3, SP140L, TM6SF1, C5AR1, ITGAL, MGAT1, FGD2, CD83, MS4A14, XIRP1, POU2F2, GRAMD1B, APAF1, GPR34, PRRG4, CEP170, GRB2, NLRP4, HCAR2, SLC25A37, ZNF655, SUSD3, RGS18, ZFP36L2, TLN2, DCTD, SUCNR1, ARID3B, FBP1, XAF1, STK4, DNAH1, TMC8, MED12L, IRF5, TRIM38, ATP6V0E1, LCP1, B4GALT1, CD33, ARHGAP9, C3AR1, CGAS, PTAFR, TGFBI, HIF1A, ANXA5, FCGRT, DGKA, VNN1, RRM2B, ATP6V1B2, CNPY3, EEPD1, SPHK1, BCAR3, STXBP2, INPP5D, CD300E, GNB4, CAP1, IRAK2, CSF2RA, CDC42SE1, CYP19A1, NUP54, TMED5, ZSWIM6, LY86, REL, CORO1A, HAVCR2, MAPKAPK2, RC3H1, ACTR2, CD4, LCP2, CD14, RASSF5, KCTD12, LPL, CDCP1, GM2A, BACH1, SRGN, DNAJC2, ZNF490, SORL1, SPTLC2, ABL2, VAV1, NUFIP2, VMP1, IL18, SPP1, IL10RA, FGL2, SYNPO2L, IFNE, CNOT1, ST8SIA4, PRPF38B, RASGEF1C, BLNK, TAB3, CD80, ITGB2, CLINT1, ATF7IP2, UCP2, IL6R, CDV3, TLR4, MBNL1, ABR, ZMYND15, TREM2, CPVL, RNF213, DUSP6, PIK3AP1, USP53, TYROBP, SLC43A2, SGPP1, FCHSD2, TBC1D22A, SLC7A7, SRGAP2, CARS2, DDX39A, CD180, MKNK1, DPYS, RCOR1, E2F3, PARN, LYN, LYZ, LPAR6, DOCK2, TUT7, TCOF1, DIP2B, GPX1, IRAK3, CASP1, SWAP70, UBE2E2, LIPM, ARHGAP22, AKR1A1, PLVAP, CD300A, LYVE1, CLEC7A, ARHGAP15, EIF3L, ESCO1, FCGR2B, GNA13, MDM2, CH25H, FAM149A, TGFBR1, SKAP2, MOB3A, ABCB4, MAFB, MPP1, CLPB, KLHL6, P2RY12, GLIPR1, QTGAL, STAB1, ISG20L2, AKAP13, RASAL2, CMTM7, TIPE3, CCDC200, CD53, CAPG, PTGER4, SP3, CTSB, ELF4, RASGEF1B, PAG1, ZNF267, KDM6B, PARVG, CD276, ALOX15B, IFNGR2, ITGAM, FCGBP, HS6ST1, TNF, TBC1D14, EGR3, RAB20, SLC11A1, TLR3, CHCHD7, TMEM106A, LILRB4, FCGR2C, RUNX1, ZNF217, NAA20, BHLHE41, HAUS8, ZNF700, RBM47, MYO9B, HAMP, FYB1, MILR1, CTTNBP2NL, DNMBP, CLEC9A, BCAS2, SPIDR, NFATC2, MAF1, RNASET2, PKN2, WDFY4, PCM1, CREB3, LPCAT2, PDK4, HCK, NPL, CXCL16, PBDC1, CTSL, RUBCNL, SNX9, RUNX2, IPCEF1, MR1, TRA2B, UBASH3B, TENT5A, RAB32, APOBEC3C, CPED1, UBXN11, SYTL3, SCAMP2, TAL1, IL1RAP, HLA-DRA, HLA-DMA, DOCK11, CYTIP, BCL2A1, CIITA, HLA-DQA1, NLRP3, ARHGAP45, SIPA1L2, TET2, RAB39A, EMB, SERPINA1, CCL20, C5AR2, PILRA, CTSC, LYPLA1, SLC26A2, F13A1, IKZF1, TLR1, CCL4, MAN1A1, MTHFD1L, VMO1, GNL2, RHOH, P2RY13, MNDA, SLC18A1, DDX21, CDC42EP3, SLC2A5, DOCK4, HLA-E, CCL3L3, UGCG, SYK, MSR1, FAM91A1, MPEG1, RANBP2, ZNRF2, CD300LB, PRRC2C, GGA3, EVI2B, ADAP2, DR1, PPARG, MRC1, CTSS, INHBA, LYST, VASH1, PIK3CG, CSF3R, SMLR1, ARHGDIB, CHD1, PIK3R5, NKX3-1, BUD23, C1QA, MLXIPL, SLCO2B1, CCL4L1, CCR1, COL8A2, CAPZA1, TXLNB, B3GNT5, TLR10, SPRED1, GPR160, TLR2, TMEM71, PLEKHO1, OLR1, SRRM2, PELI1, ITGAX, IL36R, USP15, PSMA1, CD86, EIF4E, SH3TC1, GMEB1, ALOX5AP, NR4A2, MS4A4A, SUSD6, IRAG2, SFMBT2, ADGRE2, PLEK, GAL3ST4, ZNF143, RNF149, AKNA, IL1B, ZCCHC8, MYC, FCAR, CAPZB, HPS3, STK10, IL16, TLR7, CD226, PLIN2, MOB1A, CLEC4A, DHRS9, TLR8, SIRPB1, PICALM, PGM2, CD28, ERMAP, SNX29, NCF2, SDCBP, CYTH4, NAB2, HIVEP3, FRMD4A, GPR132, SLC1A5, CSNK2A2, SOCS6, CHST11, FCGR3A, CD164, DENND3, TNFSF18, EIF3M, B2M, GRN, AIF1, RHOG, SCIMP, PLD4, SPATA13, PTPRE, CYP2R1, LAPTM5, RIN2, ARL5A, EGR2, IRF8, RGS10, DKC1, MICAL1, CD163, P2RX4, MIS18BP1, SLC35A3, MS4A7, RBM25, CYBB, CCL2, ALPK3, FPR1, LRMDA, LRRFIP1, IGSF6, TSR1, OTULINL, LGMN, OSM, SYNE4, WASF2, CHSY1, OS9, IFI16, DCSTAMP, RNASE6, SLC9A9, HS3ST1, BATF3, RNPEP, CX3CR1, GNLY, FGD4, C3, SLC2A9, TNFSF15, HCST, ETF1, HPGDS, THEMIS2, NAA15, ADAM28, MAML2, PRKAB1, ANKRD44, FOLR2, DENND1C, SYAP1, GYPC, STAMBPL1, CALCR, NAV3, YIPF1, RCBTB2, RILPL2, ZNF3, AREL1, FAM135A, BTK, HLA-DPA1, ELF1, GABPB1, OGFRL1, ARPC2, ARRDC3, ST6GALNAC3, NCF4, DNAJC10, RNF144B, FCGR2A, CMTM6, KBTBD8, MYO1F, SLC37A2, KCNK13, OR2B11, STX11, PLAUR, GTPBP4, CD84, IL13RA1, UTP14A, FAM177B, TNFSF14, PTPRC, PRXL2C, SIGLEC14, AOAH, EPB41L2, MALT1, RTTN, RAP2B, MTHFD2, PYCARD, FPR3, AMELX, HS3ST4, KDM7A, WDR91, ITPR2, CARD11, CYFIP1, PARP4, ADPGK, FCMR, SIGLEC10, CYB561A3, CD300LF, IL6ST, ARRDC5, CD274, SOAT1, MYO7A, BLTP3A, ZBTB21, SRGAP2C, EDEM1, USP6, DAPP1, IL1A, ARRB2, NCOA3, TSPYL5, ZNG1B, DOCK8, APBB1IP, HLA-DMB, HCLS1, SLC50A1, DOK2, HEXB, HCCS, ELL2, NRROS, IL1RN, IL10, TLNRD1, MS4A6A, ANKRD22, SPN, SGK1, CSF1R, HK2, SEC24C, CREG1, SERPINB9, EBI3, FMNL3, GRID2, M6PR, DOCK10, ADORA3, ARID5A, QKI, PLBD1, RHBDF2, CCR5, CITED2, SPI1, C1QC, ARPC1B, ATF6, VSIG4, DAGLB, IGSF10, LY96, TNFRSF12A, G0S2, JDP2, NCOA4, LIMS1, LST1, LUZP1, GTF2E2, MAML3, PPIG, NPC2, TLR6, ITM2B, CD74, TREML1, STK38L, PSTPIP2, CXCR4, P4HA1, MAP2K3, KCNQ3, EIF4A3, IL4R, RNF122, ARPC3, FCGR1A, EML4, MYBPC3, GCNT7, PLAU, RPA2, MCM9, NFKBID, METAP1, S100A11, CHD2, SLC16A3, OTUD1, HLA-DRB1, GPR65, GPR183, SCIN, BNC2, TNFRSF11A, MAP4K4, CAPNS2, ETS2, ACTB, MASTL, FCER1G, ALOX5, CSF2RB, SIGLEC8, FMNL1, RAPGEF2, SYNDIG1, RIN3, KYNU, NRBF2, TAGAP, TMEM156, HENMT1, CYTL1, STK17B, PDPN

Column: ADVS-10-2205486-s002.xlsx-Table_S4-Unnamed_5
Caption: regions of each gene were related to the funcPC1 and GMV differences, respectively (Tables **S1**)  Supplemental Table  Click here for additional data file
Genes (822): RANGRF, LMTK1, ST18, TULP4, LAMP2, MYOT, SH3TC2, ELOVL1, AHR, CDK19, SFTPC, SLCO3A1, PHYHIPL, VRK2, URI1, LCORL, MAP4K5, TRIM62, CA2, ZNF488, TMEM151A, FANCL, MTUS1, SAPCD2, MAP6D1, EXOC6B, KLRC4-KLRK1, KLHL2, ANKS6, ANKIB1, SLC45A3, ANKS1B, POGK, AMD1, SCD, HTATIP2, RNF141, RAB3IP, PLXDC2, NKX2-2, RAD51AP1, NPC1, RDX, PTP4A2, WIPF1, PHLPP1, TSEN15, SH3GL3, ENOSF1, DNTT, FNBP1, GZF1, IFT80, PTBP2, CLCN4, CCDC150, ATE1, RBM25, SLC44A1, DLG1, CDH1, FAF1, RICTOR, PHLDA3, SOX3, C10orf90, CDH20, OR2L13, TRIM2, COLGALT2, TPPP3, COL16A1, XYLT1, GPR62, CDC42EP2, KIF13B, SMOC1, TRIM21, NENF, RMND5A, FHIT, BOK, BAZ2B, RASSF2, GALNT5, POPDC1, RTN4, CENPB, SRRM1, QKI, DYNC1LI2, KLK6, NCKAP5, UBE2E2, TAS2R39, PAIP2B, GREB1L, PPP1R21, PXK, FOXO4, ITGA2, ATP10B, PLCL1, GRM3, LDLRAP1, MAN2A1, PCDH9, CCDC121, SPECC1, CD2BP2, NEK3, DHFR2, SFRP4, SPATA7, OPALIN, FUT8, TPRN, ZNF708, ENOX2, CPB1, NAPEPLD, SELENOP, CHCHD4, TMEM139, NEK7, ERMN, GDNF, KLHL31, KCNJ2, SLCO1A2, SNX6, MEX3A, PHLDB1, GAS7, STRN, FIS1, FOXN2, HPN, EXOC5, SPDL1, PDIK1L, LRRC63, OLIG2, CDC42EP1, DLC1, MTF1, PIEZO2, ZNF24, ELMO1, ZNF728, HBS1L, CBR1, THBS2, LRP6, JAM3, FKBP7, TALDO1, ATP8A1, ALAD, CYB5R2, NSDHL, NXPE3, INPP1, SLC35D2, YBEY, SGK2, PNPT1, KIF1C, CA10, HACD2, MEGF11, TUBA1A, GSKIP, EFS, ERLN, KNOP1, PTK2, RNF13, AKNAD1, KIF1B, BBX, PEX5L, NIPAL4, ANKRD12, CDK17, PLPP2, KIF13A, CASP8AP2, SEMA4D, NLK, MOB3B, HIP1, HYCC1, PCGF6, NPAS3, CNTNAP4, NFYA, HSP90AA1, LIN54, KCNK10, FBXL5, APIP, NDUFS7, DST, MOSPD2, IL1RAPL1, TBC1D32, TMEM87A, B3GNT7, GOLGA4, CDH19, PRR18, BNIP3L, UBE4B, ZNF565, DIXDC1, CACNA2D1, ZFYVE16, CLIP2, HIPK2, TTLL7, SEMA6A, SHB, CILK1, GNAI1, MYO1D, TCP11L2, IP6K3, TEKT3, PEDS1, TTYH2, SNX1, SNX22, PPM1B, PTPDC1, SNX27, SNRPF, RNF130, BEST1, AKTIP, PDE1A, ANKRD28, USH1C, ARHGEF37, SFRP1, CCDC25, RERE, USP32, ZNF576, PLEKHH1, CLK1, ANO4, PLEKHB1, EDIL3, APLP1, FMNL2, STEAP1B, SPP1, GALR1, AMPD3, FRYL, ACP7, FAM221A, CEP97, SCARB2, HAPLN2, SIK3, PIK3C2B, RNF144A, CCP110, ANKRD40, DNAJC6, SHC4, EBAG9, LPGAT1, MYRF, PPP1R8, DPYD, PHIP, SRPK2, CPPED1, CHST6, ABHD6, PALB2, WDR20, TMEM165, BTBD16, PTMA, FAM222A, SGPL1, RALA, SLAIN1, FAM107B, AFMID, CA14, GOLGA7, CAPN13, TMEM125, TMEM64, TMTC4, JMJD7-PLA2G4B, SLC24A2, PSEN1, KMT2E, SLC5A11, SLC35A5, SRCIN1, STK39, PTPN11, SEC14L5, ADIPOR2, LIMCH1, ENPP4, HHIP, FRMD4B, ZCCHC24, FLNC, BMP8B, TRIM59, POLR1B, NUCKS1, LPAR1, AGA, DOCK10, COL9A2, ZNF682, ST13, CMTM5, APOD, PLEKHH2, KLRC2, MIGA1, SGMS2, ADCY5, RNASE1, PDGFRA, PYROXD1, MGA, TMEM144, DYSF, FGF1, TP53INP2, BTBD3, TJP2, THBS4, MAP7, LAYN, MVB12B, LGI3, EVI2A, CPNE2, DSCAML1, TGFA, MTMR2, POU2AF1, SBDS, FA2H, DICER1, LRATD2, FBXL7, CD22, PDE4B, PCSK6, KCTD4, AGPAT4, DPF2, SCHIP1, SET, NDE1, REEP3, SFT2D1, FBXO32, CSRP1, LDB3, NAALADL2, PALM2AKAP2, SPSB1, ZNF577, CHN2, PTGDS, CSE1L, PPP1R9A, DNAJC22, NKX6-2, KIF6, FBXO7, AMER2, PEX16, CFL2, GPM6B, SGK1, ADAMTS18, DNAJB2, ARHGAP21, FAR1, RTKN, LACTB2, ENPP2, LGR5, CCNE2, APBB2, CNDP1, ST3GAL5, KIZ, RPS6KC1, CLDND1, LHPP, GAB1, PAPSS1, SENP2, CCDC160, AK5, PPA1, SIRT2, CHADL, APBA3, STK32A, SYNJ2, PCNA, DPYSL2, SCD5, PPP1R16B, HS3ST5, ZNF607, ARFGEF3, SH3D19, FAM177A1, AGTPBP1, ZDHHC20, NHLH2, GPR37, DTNB, NT5DC1, UNC5C, TACR3, HDAC11, RNF220, TTL, CNP, PRUNE2, TMEFF2, TBC1D5, BACE1, DYNC1I2, NCAM2, RFFL, CDR2L, KLHL4, PPM1D, ARMC1, KLRC3, ARAP2, ZC3H13, TAOK1, WNK1, HECW2, PIGN, TMCC3, TMEM63A, SPPL3, AKAP9, ZNF559, NKTR, PTPRD, ECHDC1, GPSM2, RAP1GDS1, SLC22A15, IPO13, HSD11B1, MARCKSL1, FXR1, DOCK5, NINJ2, IGSF8, PIP4K2A, ZFP3, RAB33A, APP, FANCB, DUSP7, TUBB4A, GJC2, CUTC, CFAP20, ACER3, MBP, NBR1, RETREG1, AK7, RASGRP3, FOLH1, PDE1C, LHFPL3, SPOCK3, GRHPR, PAXBP1, CRADD, ZDHHC11, PCDH15, ZGRF1, HAUS2, ANKRD18A, TNR, MAPK8IP1, H2AC6, COBL, ATG3, COL4A5, FAM219A, FCRLA, GNAZ, TCFL5, SNX30, OLIG1, VSTM2B, RAPGEF5, PACC1, TGFB3, PDHB, FRMD5, TMEM230, TSPAN5, VAMP3, GPD1, OTUD7B, ANLN, MXI1, GET1, GCA, GLTP, DTD2, NACAD, SAP18, APBB1, COMMD3, SORT1, STMN4, PRR5L, HAS2, PDE8A, HNRNPA2B1, CLMN, MYO18A, SERINC5, RASAL1, CLASP2, PLAAT3, TRMT13, MCM7, PRKCQ, PABIR2, TMEM258, ERBB3, GSN, INSL3, PRRG1, KBTBD2, BRCA1, STK31, ENOPH1, ZZZ3, SAMD4B, MOG, RHBDL2, NFASC, TMEM235, COL9A3, UTP15, PPP2R3A, FAM124A, SHTN1, PLP1, TCF12, ASPA, LRRC8D, ZNF281, WSCD1, DUSP10, TMTC2, ZNF585B, MIB1, PSME3IP1, MAL, ANK3, ERMP1, ABCA2, PPP2R2B, TMED4, IKZF5, DIP2B, ZSCAN29, CERCAM, RBPJ, SUN2, ZNF415, PRRC2C, GDF6, KIRREL3, PAQR6, PLLP, CLEC12B, KATNAL1, MMACHC, MUSK, MRPL52, AGAP1, KLHL32, KEL, ANAPC5, FCHO1, SHROOM4, TMCC2, FAM229B, LTN1, FAM131B, MSH4, TP53TG5, ABHD17B, ATG4C, ANKRD65, CHD1L, MIPEP, CDC42BPA, HSD17B4, CAVIN4, SOX8, ACTL6A, MKRN3, PRDM8, NCAPD2, ZNF652, DDX17, NMUR2, CENPI, ABCA8, FRK, LRP2, ZBTB20, IKZF2, HSD17B3, ABCG1, SMIM5, ITGAE, CACNG4, KAT2B, PRCD, FAM13C, PMP22, CLCN3, SLC3A1, DHCR24, ANGPTL2, S1PR5, LANCL1, DNM3, TMEM98, PCBP4, MND1, WHRN, ENPP6, GJB1, CDC42SE2, ASB13, CLDN11, OSBPL1A, CARNS1, ZNF572, MAP4K4, BCHE, RAB28, HSPA2, THAP5, NR0B1, RHOU, GABRQ, SLC12A2, GPRC5B, BOD1L1, NDRG1, UGT8, HEBP1, HMSD, ZNF268, ZNF664, MATN2, CRYAB, CREB5, PEPD, TXNL1, ALCAM, ZNF738, ENDOD1, TJP1, WDR44, AZGP1, ARHGAP11A, PLD1, PPP1R14A, C1GALT1, FEZ1, TPPP, CNTN2, ACVR1C, ZEB2, TRAM1L1, SECISBP2L, PLEKHG3, SERAC1, ADSS2, ELP5, PPP6C, AIF1L, AGMO, TAS2R40, MAP7D1, OMG, PDE6B, TYMS, ANKRD36C, BEST3, KCNH8, NECTIN1, MBNL2, DAAM2, CCDC88A, CAPN3, SRD5A3, ZBTB6, MTRR, DUSP16, PPP2R2A, CLCA4, NIPAL3, NUDT16, DIPK1A, PGM3, MTURN, NKAIN1, ITGB8, CACNG5, MEX3C, CTNNA3, MIF4GD, SOSTDC1, WDPCP, PTPRK, VEZF1, COL9A1, RNASEH2A, SLF2, NIPA1, CPB2, TJAP1, MYO6, INTS13, LACC1, ZNF841, OTUD6B, EPN2, TMC7, YPEL2, PWWP2A, LARP6, CDK18, POPDC3, ZNF146, YWHAQ, TARS3, COL8A1, LDLRAD4, CUEDC1, DLG2, SPART, ZNF175, MTFR1, TTC23L, GDE1, SH3PXD2A, ZDHHC9, DIMT1, TBC1D15, TSPAN15, BCAS1, GPR17, POLR2M, SWT1, SUGT1, ZNHIT6, ZKSCAN1, MOBP, DBNDD2, TF, ERBIN, FMO4, RAB40B, GALNT6, CKAP2L, AUTS2, WDR89, ZNF536, PHACTR3, GAB2, KCNMB4, PKP4, DMRT2, NKAIN2, ZNF506, MAG, DNAJC21, KIF2A, NFYB, S100B, SPG21, RBP7, CALD1, CD9, QDPR, ELAPOR2, CNTF, DLL1, CPOX

Column: ADVS-10-2205486-s002.xlsx-Table_S4-Unnamed_6
Caption: regions of each gene were related to the funcPC1 and GMV differences, respectively (Tables **S1**)  Supplemental Table  Click here for additional data file
Genes (142): SLC35F1, KCND2, QKI, REV3L, SOX6, DGKG, KIF13A, LRMDA, SH3D19, DPP6, NPAS3, CD81, VCAN, ADGRL3, PPP1R9A, ITPR2, STK32A, MAML2, COL11A1, MEGF11, ZSWIM6, SETD5, LSAMP, OLIG2, LRRC4C, MDGA2, KLF12, DCC, RPL13, COBL, SEMA5A, GRIK1, COL9A1, GRM7, GALNT13, NKAIN3, BRINP3, NAALADL2, TCF12, HTRA1, BCAN, GPR17, NAV1, NRXN1, TMBIM6, CSPG5, XKR4, GRID2, NXPH1, NLGN4X, SMOC1, NCKAP5, ADARB2, OPHN1, TNK2, NCAM1, CDH20, ABHD2, CASK, CTTNBP2, KIF26B, PDGFRA, CHST11, SCN1A, SGK1, SLC24A3, DSCAML1, SOX5, HIP1, SPATA6, TAOK3, LRP1, ZBTB20, SNTG1, CSMD2, OPCML, PLPPR1, KAZN, KAT2B, NOVA1, LUZP2, ADAMTS17, NFIA, TMEM132C, PDE4B, PCDH15, MMP16, SEZ6L, CCDC50, ZNF462, ATRNL1, APBB2, PEAK1, AGAP1, SGCD, LRP1B, XYLT1, SDC3, CHL1, SORCS3, NTM, PRKCA, ASIC4, ASTN2, PTPRZ1, NRCAM, ADGRG1, FERMT1, NLGN1, OLIG1, NAV2, DSCAM, ZEB1, GPC6, FHIT, FGF12, ASAP1, FCHSD2, WWOX, MTSS1, CHD7, MARCKS, CA10, TNR, LRRTM4, CSMD1, PDZD2, NCAM2, ALCAM, EPN2, PSAP, DOCK10, PID1, CMYA5, PHLPP1, SCD5, CSMD3, PDZRN4, SERPINE2, SHISA9, BCAS1, SNX22
